Gene lists read by software from the paper's tables and supplementary files (Rummagene). Names were converted to human gene symbols, whatever the organism studied; row order is not kept.

Genes (6): ACVR1B ACVR1C ENG TGFBR1 TGFBR2 TGFBR3
Column: pone.0187349.s006.xlsx-S2_Table-Unnamed_1
Caption: Data points for S3 Fig.(XLSX)  Click here for additional data file

Paper: PMC5697882
